Paper: PMC5653668
Source: Rummagene, which extracts columns of genes from supplementary tables. Genes are given as human symbols even where the study used another organism, and not in the table's order.

Column: 41467_2017_962_MOESM5_ESM.xlsx-4-Unnamed_2
Caption: then used whole-exome analyses to evaluate coding sequence alterations in all samples (Supplementary Data 2–**4**)  Supplementary Data 4
Genes (381): NPR2 ANKFN1 ATP13A3 SH3PXD2B TRIML1 ADAMTSL4 TMEM215 IGSF9 TM4SF20 BCAS3 SEPTIN6 KCNQ2 PAN2 IL11RA PPP1CC TINF2 SRPX ZMIZ2 BAHCC1 DMD ZNF292 SPPL3 MPZ CA6 NOS1AP PIK3R5 HTR1E KIAA1614 C1orf174 MACF1 BATF CD14 VPS16 PLCE1 NUP35 ABCA13 RDH10 UNC13A GALNT16 FBXO38 ATN1 NOTCH3 ASAP1 PARN CDKAL1 GJB1 ABI2 TRIO GPR158 MYO1F JCAD TRPC5 PTPRJ AGXT2 KCNAB1 LMAN2 TRPC7 PTPN13 PLS3 IGHMBP2 SHH SOX6 ERICH3 ATF6 MCL1 ASPM SLC17A6 PRDM16 GRM7 SLC14A2 ZC3H12B HFM1 ROBO1 COL6A5 LAMA5 ANKRD62 FBF1 CARMIL3 SV2C PDE1C TRPM1 KIF17 C12orf43 DGKB RHBDD1 TEX47 TARBP1 OR13A1 KMT2C ERBB3 PER1 KBTBD8 NID1 NLRP5 SIMC1 EYA3 C9orf152 SLC16A13 MAP7D2 SYNE2 TP53 KCNJ10 PRKG1 TMA16 LRRC15 MUC16 TMPPE MB RASSF5 CDH26 CWC22 CDH23 JMJD7-PLA2G4B EML6 CLCC1 GTPBP2 RTKN MYO7B CSMD1 RANBP2 CACNA1C ZNF622 PAK6 ATP2B3 DNAH3 CAMSAP2 ZBBX DPP10 OR4K13 IGDCC3 RGL2 CRACR2A ZMYM3 ATP10D PDGFRB METAP2 CDH5 TTN GSR R3HDML EVC2 STX11 TRHR STK36 SCUBE2 SYT12 TEP1 SLC25A3 C1orf116 AADACL2 GALNT3 SP9 DAPK1 OR4F15 CCDC69 GRAMD2A CLSPN NPFFR1 OR14I1 CCR2 HCK PRDM10 RNF148 TLX2 KIF9 SLC44A3 RAD9A BTNL9 ZFHX4 CPA3 FOXS1 GP6 FAM186B SLC9A3 SYNE1 USP29 GPRC5B PRSS23 EPHA5 KIF1A GP9 KIF3C ANKEF1 XIRP2 RASL12 BCR THBS1 DRC5 NHS SLC38A10 OR10W1 ADGRG4 ST18 OFD1 GLCE UNC80 ZC3H12C SALL3 ANXA1 SI DOCK8 AHDC1 APOB C5orf46 HKDC1 DLG5 RPS6KA5 ZNF446 SASS6 PRRC2C POLR1F SMARCA4 SPG7 TMEM62 PDE2A ITGA5 ZMYND15 SLC41A3 CREB3L1 NALCN COL4A2 ACTL10 NPAP1 PTH2R LCK ZNF345 TAB3 NRK SLC1A2 USP34 MAEA ISM1 SETD2 PCK2 RHBDL3 SLC13A3 LRRFIP2 DMBT1 EXOC7 DNAH6 CARD8 INTS9 PCNX1 OR8S1 LINGO4 MAGEC1 TLN1 EMP3 FAT3 FA2H SAMD4B PIK3CA MUC7 EPPIN-WFDC6 ZNF462 SETBP1 SZT2 REV3L XPO7 MUC4 TRIM35 MRPS12 KIAA1217 CAPZA3 PPP1R13L FOXG1 DOCK6 C1S KLHL6 SCN2A HUWE1 OR5P3 PMEL MUC19 SLX4 MTA3 CAPRIN2 WDR11 PHOX2B CACNB4 COL17A1 ABI3BP RAP1GAP KLB PTPRN FANCM PAPPA RAPGEF2 SULT1B1 ZMYM6 ABCG8 SHPRH ZNF804B LIMK2 SCML4 UHRF1 ELL NOL4 SFMBT2 ARAP3 FAM135B TRIP12 ZKSCAN8 RYR1 ADAMTS9 MROH2B SLCO4C1 RUNDC1 SEMA3F LPIN3 LRP1B NPDC1 C6 ZNF764 LRP1 PTEN DNAAF9 MS4A14 FOLR1 FLRT2 NFS1 ACVR1C R3HDM1 NPHS2 CDC5L UGGT1 GPR25 MID1IP1 CDK18 HTR5A SPPL2C TLR10 PTPRH MYCBP2 CEMIP TAF1L GRIN2B ZNF71 VAV3 SORCS3 KIF13A CEP135 BRINP3 TTLL13 SETD1A PCDHGB4 DISP3 CTNND2 KRT3 DLEC1 METTL22 MED14 INPP5E ZPBP2 ANKRD35 GPATCH1 POU3F2 DDX47 BMP2K IGSF21 FLG2 IGF2R SERINC2 ASB15 ARFGAP3 PYGM TMEM64 UROC1 DOCK11 IQSEC1 ZNF41 ABCB6 PREX1 HECW1 FCER2 LYNX1 ZSWIM8 TUT7 TOPAZ1 ADAMTSL3 WDFY4

Column: 41467_2017_962_MOESM7_ESM.xlsx-6-Unnamed_1
Caption: mutations in ten genes that were altered in two or more patients (Supplementary Data **6**)  Supplementary Data 6
Genes (9): KIF13A CWC22 ABCA13 WDFY4 PIK3R5 TTN WDR11 TP53 DNAH3

Column: 41467_2017_962_MOESM6_ESM.xlsx-5-Unnamed_1
Caption: incorporating estimates of the fraction of neoplastic cells in which a mutation occurs (mutation cellularity)2**5**  Supplementary Data 5
Genes (202): BRINP3 CACNB4 TARBP1 ST18 CWC22 DLEC1 ZMIZ2 SP9 ARAP3 SLX4 OR8S1 LAMA5 TTN CARD8 KIAA1217 SZT2 GPRC5B INPP5E UNC13A SLC44A3 ANKFN1 MAGEC1 DLG5 SERINC2 CRACR2A ZNF71 ANKRD35 LCK HKDC1 NPFFR1 CCR2 XIRP2 EVC2 NPHS2 LINGO4 MRPS12 ATP2B3 ELL MACF1 LMAN2 NID1 SETD2 GRIN2B ATN1 METTL22 ASB15 PMEL DGKB MPZ ZMYM6 PER1 STK36 ZNF462 SV2C RAD9A POLR1F SFMBT2 INTS9 C1orf174 BTNL9 SLC41A3 ZBBX PCDHGB4 CEP135 PRSS23 TEX47 NOL4 CACNA1C MTA3 TRHR C5orf46 DNAAF9 MB SEMA3F FLG2 AADACL2 TMPPE ZNF345 GJB1 SI PARN HCK PDE2A KIF3C CD14 ACVR1C KRT3 CREB3L1 GP6 UROC1 TRIML1 SH3PXD2B KIF17 CAPZA3 ABCG8 AHDC1 MCL1 ZFHX4 ERICH3 ZNF804B SORCS3 KCNAB1 ERBB3 PCK2 MUC7 NLRP5 PTPRN SLC25A3 TRPC7 SEPTIN6 BAHCC1 IQSEC1 RHBDL3 CLSPN SYT12 RANBP2 SLC17A6 POU3F2 C6 NOS1AP FOXG1 ADAMTSL4 ABI2 EPHA5 HTR1E KCNJ10 SLC1A2 ROBO1 WDR11 CDH5 STX11 VPS16 EPPIN-WFDC6 SETD1A ABCA13 OR4F15 DNAH6 PTPRJ SLC13A3 C9orf152 KIF13A SAMD4B KIAA1614 TMA16 C1S IGSF21 SIMC1 TRIP12 SETBP1 RDH10 UNC80 CDC5L TP53 RPS6KA5 GPR25 DNAH3 SHH TRIO COL6A5 CTNND2 NPAP1 LRRC15 PHOX2B ACTL10 SMARCA4 PPP1CC IGHMBP2 IGF2R SHPRH GPATCH1 TMEM64 LRP1 LPIN3 CLCC1 MS4A14 RHBDD1 REV3L RNF148 C12orf43 APOB NALCN TRIM35 NFS1 ISM1 USP34 GRM7 FAM135B GPR158 EYA3 CAPRIN2 METAP2 KCNQ2 NRK CDKAL1 ZKSCAN8 CSMD1 ATP13A3 GALNT16 CA6 TMEM62 OR10W1 PREX1

Column: 41467_2017_962_MOESM4_ESM.xlsx-3-Supplementary_Data_3_Targeted_Sequencing_Panel
Caption: Supplementary Data 3
Genes (119): SMAD2 KIT RET KRAS ERBB4 CDK6 TNFAIP3 RNF43 KMT2A TP53 IDH1 IKZF1 GNAS KDR FGFR2 MSH6 MYD88 NPM1 EWSR1 EZH2 AKT2 GATA2 PDGFRB RUNX1 NOTCH2 TSHR PIK3R1 MDM4 GATA1 IGF1R PTPN11 CCND1 BRAF ARID1B PDGFRA FLT3 TSC1 ATRX NRAS NOTCH4 TSC2 STAG2 HNF1A CTNNB1 MED12 MYCN PBRM1 VHL BCR DNMT3A SMO SF3B1 CDKN2A NOTCH3 TMPRSS2 RB1 MPL GNA11 ETV4 TGFBR2 ATM ROS1 ETV6 BAP1 JAK3 NF2 PALB2 NF1 FOXL2 EGFR ARID1A ERBB3 CDH1 SMARCB1 FBXW7 NOTCH1 BRCA2 PTEN AR APC JAK2 FGFR3 IDH2 PIK3CA TET2 MDM2 CCNE1 ETV5 ASXL1 CBL CREBBP GNAQ PMS2 MET MYC SMAD4 RAF1 PAX5 MSH2 AKT1 WT1 MLH1 SMAD3 CEBPA ERBB2 CDK4 ABL1 HRAS JAK1 MAML1 MEN1 STK11 FGFR4 DAXX PTCH1 IGF2R ALK ETV1 BRCA1

Column: 41467_2017_962_MOESM4_ESM.xlsx-3-Unnamed_2
Caption: Supplementary Data 3
Genes (118): RB1 JAK1 EGFR IGF1R IDH1 BRAF NPM1 PIK3R1 TSHR ERBB3 JAK3 APC CDH1 PIK3CA RARA ERBB2 STAG2 CDKN2A MYCN FGFR3 NF2 KIT SMAD4 PDGFRA NOTCH2 FBXW7 PTEN PTPN11 GNAQ ETV6 CDK6 STK11 AKT2 EWSR1 MET NOTCH3 MPL RUNX1 RAF1 VHL SMAD2 MEN1 TGFBR2 FLT3 BAP1 PALB2 MSH2 JAK2 CTNNB1 ATM KMT2A CDK4 MSH6 SMARCB1 ATRX BRCA2 KDR NF1 AKT1 GATA1 MED12 IKZF1 MYD88 CBL TP53 MDM2 PBRM1 TMPRSS2 HNF1A NOTCH4 DNMT3A AR FGFR2 PDGFRB MLH1 ROS1 IDH2 RNF43 EZH2 PAX5 PTCH1 CCND1 MDM4 BRCA1 GATA2 ALK ASXL1 FGFR4 MAML1 PMS2 ABL1 CREBBP ERBB4 SF3B1 TET2 NOTCH1 ETV5 TNFAIP3 BCR KRAS GNA11 ETV1 SMO SMAD3 HRAS MYC TSC2 FOXL2 NRAS CCNE1 IGF2R WT1 ARID1A ARID1B DAXX RET TSC1 ETV4
